Source: Rummagene, which extracts columns of genes from supplementary tables. Genes are given as human symbols even where the study used another organism, and not in the table's order.

Genes (59): AARS2, ADGRF5, AKT3, ANKRD6, ARID4B, ARMC2, ASCC3, ATP6V1C2, BEND3, CAPN11, CCDC88A, CCNC, CFAP36, CMTR1, COQ3, DISP1, DRC5, DRC8, EML6, FAM135A, FAXC, FBXL4, GRHL1, GRIK2, GZF1, HNRNPU, KHDRBS2, KIZ, KLF11, KLHL32, MANEA, MEP1A, MMS22L, MTIF2, NOL10, PAX1, PDSS2, PNISR, PPP4R3B, RALGAPA2, RBM34, RNF8, RPS27A, RRAGD, SDCCAG8, SDHAF4, SESN1, SIM1, SMAP1, SPTBN1, SUSD4, TLR5, TMEM151B, TMEM63B, TOMM20, TSTD3P, UBE2J1, USP45, XRN2
Column: elife-79387-supp5.xlsx-Hscan_Z2m_genes-gene_name; elife-79387-supp7.xlsx-AllCandidateGeneList-Hscan_Z2m_genes
Caption: H-statistic in another region of ZAL2 (red shaded area in Figure 4—figure supplement 3a, **Supplementary file 5**)  H-scan significant gene list

Genes (102): ADGRB3, ADGRF5, AIDA, ALK, ANGEL2, ANKEF1, ARMC2, ASAP2, ATP6V1C2, BEND3, BICRAL, BMP5, BROX, CD2AP, CDC50A, CILK1, CNST, COLEC11, CPSF3, DDX1, DISP1, DOP1A, EML4, EPAS1, ESRRG, EXO1, EYS, FBXL4, FILIP1, FLVCR1, GEN1, GFRAL, GREB1, GRHL1, HCRTR2, HLX, HMGCLL1, HS1BP3, HTR1B, IARS2, ITGB1BP1, KCNH1, KIDINS220, KIF26B, KLHDC3, LAMP5, LBH, LCA5, LPIN1, LRPPRC, ME1, MEA1, MEI4, MLIP, MSGN1, MTR, NBAS, NENF, NID1, NOL10, OPN3, PACC1, PAK5, PAX1, PCNX2, PDIA6, PDSS2, PGM3, PIGM, PKDCC, PLCB4, PPP2R5D, PRDM13, PRKN, PROX1, PRSS35, PTPN14, RAB3GAP2, ROCK2, RPS6KC1, RWDD2A, SACK1B, SCML4, SDCCAG8, SEC63, SESN1, SMOC2, SMYD2, SMYD3, SOBP, SUSD4, SYT14, TBX18, TFB2M, TLR5, TNFRSF21, TTC27, USH2A, UTRN, VASH2, VSNL1, WDR64
Column: elife-79387-supp5.xlsx-Hscan_Z2_genes-gene_name; elife-79387-supp7.xlsx-AllCandidateGeneList-Hscan_Z2_genes
Caption: H-statistic in another region of ZAL2 (red shaded area in Figure 4—figure supplement 3a, **Supplementary file 5**)  H-scan significant gene list

Genes (23): ATP6V1C2, CYRIA, DDX1, E2F6, GEN1, GREB1, HPCAL1, KCNF1, KCNS3, LPIN1, LRATD1, MSGN1, MYCN, NBAS, NOL10, ODC1, PDIA6, RAD51AP2, ROCK2, SLC66A3, SMC6, TRIB2, VSNL1
Column: elife-79387-supp4.xlsx-Hyp-gene_name; elife-79387-supp4.xlsx-AMV-gene_name
Caption: amygdala, formally named the nucleus taeniae of the amygdala (see Materials and methods and **Supplementary file 4**)  ZAL2m outlier region differential expression analysis

Genes (8): CNIH3, IPCEF1, MANEA, MEIS1, SF3B5, SLC66A3, SNX14, UTRN
Column: elife-79387-supp7.xlsx-AB_CandidateGeneList-AdultHyp
Caption: evidence of positive selection on either ZAL2 (n=109 genes) or ZAL2m (n=68 genes) (See **Supplementary file 7**)  Candidate gene lists

Genes (5): BEND6, METTL24, PDIA6, SEC63, TMEM63A
Column: elife-79387-supp7.xlsx-AB_CandidateGeneList-AdultAMV
Caption: evidence of positive selection on either ZAL2 (n=109 genes) or ZAL2m (n=68 genes) (See **Supplementary file 7**)  Candidate gene lists

Genes (20): BABAM2, CEP68, CRLS1, DUSP10, EDARADD, EHBP1, ENTPD6, EPM2A, FBXO30, GNPAT, GPCPD1, HNRNPU, HTR1B, KLC4, LCLAT1, NFKBIE, NSL1, PLAGL1, SMC6, SPRTN
Column: elife-79387-supp7.xlsx-AB_CandidateGeneList-AdultMales
Caption: evidence of positive selection on either ZAL2 (n=109 genes) or ZAL2m (n=68 genes) (See **Supplementary file 7**)  Candidate gene lists

Genes (26): ASAP2, ASB3, ATL2, BTBD9, CCSAP, CDK19, CEP170, COL21A1, DOP1A, DYNC2LI1, ERLEC1, FAM120B, FYN, GOPC, LATS1, MERTK, MTHFD1L, PAPOLG, PPP3R1, RAB1A, RFX6, RTN4, RWDD2A, TASP1, WTAP, YIPF3
Column: elife-79387-supp7.xlsx-AB_CandidateGeneList-NestlingHyp
Caption: evidence of positive selection on either ZAL2 (n=109 genes) or ZAL2m (n=68 genes) (See **Supplementary file 7**)  Candidate gene lists

Genes (9): ADGB, EXO1, HDDC2, RBM34, RD3, RNGTT, RPF2, STUM, TTC13
Column: elife-79387-supp7.xlsx-AB_CandidateGeneList-NestlingAMV
Caption: evidence of positive selection on either ZAL2 (n=109 genes) or ZAL2m (n=68 genes) (See **Supplementary file 7**)  Candidate gene lists

Genes (10): AKT3, COG2, E2F6, HINT3, MTO1, PNISR, SGK1, SRD5A2, SYNDIG1, WDR27
Column: elife-79387-supp7.xlsx-AB_CandidateGeneList-AdultsOnly
Caption: evidence of positive selection on either ZAL2 (n=109 genes) or ZAL2m (n=68 genes) (See **Supplementary file 7**)  Candidate gene lists

Genes (5): LRRN4, MCM8, RNF8, RRBP1, SDE2
Column: elife-79387-supp7.xlsx-AB_CandidateGeneList-NestlingOnly
Caption: evidence of positive selection on either ZAL2 (n=109 genes) or ZAL2m (n=68 genes) (See **Supplementary file 7**)  Candidate gene lists

Genes (5): CDC50A, SLC22A3, SLC24A3, TPBG, XRN2
Column: elife-79387-supp7.xlsx-AB_CandidateGeneList-HypOnly
Caption: evidence of positive selection on either ZAL2 (n=109 genes) or ZAL2m (n=68 genes) (See **Supplementary file 7**)  Candidate gene lists

Genes (13): ADAM17, GALNT2, GRHL1, HCRTR2, KCNG3, MSH5, PSME4, QPCT, RPS6KA2, RPS6KC1, SERTAD4, SH3BGRL2, SPTLC3
Column: elife-79387-supp7.xlsx-AB_CandidateGeneList-AMVOnly
Caption: evidence of positive selection on either ZAL2 (n=109 genes) or ZAL2m (n=68 genes) (See **Supplementary file 7**)  Candidate gene lists

Genes (301): AARS2, ABCB10, ACAT2, ACP1, ACSS1, ACTR2, ADAM17, ADAT2, ADGB, ADGRG6, ADI1, AGPAT5, AGT, AKAP12, AKT3, ALKAL2, APLF, ARFGEF3, ARID1B, ASAP2, ASB3, ATL2, ATP6V1C2, B3GALNT2, B3GAT2, BABAM2, BAG2, BCKDHB, BEND6, BICRAL, BROX, BTBD9, C1D, CALM2, CAPN2, CCDC167, CCDC28A, CCN2, CCR6, CCSAP, CD109, CD164, CDC42BPA, CDC50A, CDK19, CEBPZ, CENPF, CEP162, CEP170, CEP43, CEP57L1, CEP68, CFAP61, CMPK2, CNIH3, CNKSR3, CNRIP1, COG2, COL12A1, COL19A1, COL21A1, COQ3, COQ8A, CPSF3, CRLS1, CSMD1, CYRIA, DCPH1, DISC1, DNAAF10, DOP1A, DRC5, DTD1, DUSP10, DYNC2LI1, DYNLT1, E2F6, EDARADD, EEF1A1, EFEMP1, EGLN1, EHBP1, EHD3, EIPR1, EML6, ENTPD6, EPHA7, EPM2A, ERLEC1, ERO1B, ESR1, EXO1, EZR, FAM120B, FAM228B, FBXO30, FBXO9, FERMT1, FIG4, FLRT3, FLVCR1, FMN2, FUCA2, FYN, GALNT2, GEMIN6, GGPS1, GJA1, GLO1, GLP1R, GNPAT, GOPC, GPATCH2, GPCPD1, GRHL1, GRM1, HBS1L, HCRTR2, HDAC2, HDDC2, HEY2, HINT3, HNRNPU, HSF2, HSP90AB1, HTR1B, IAH1, IARS2, IPCEF1, KCNG3, KCNK12, KCNK5, KCNQ5, KIDINS220, KIF25, KLC4, KPNA5, LAPTM4A, LATS1, LCLAT1, LMBRD1, LRATD1, LRP11, LRPPRC, LRRN4, LTBP1, LTV1, LYPLAL1, LYST, MANEA, MAP3K7, MBOAT2, MCFD2, MCM8, MED23, MEIS1, MERTK, METTL24, MGME1, MOXD1, MRAP2, MRPS18A, MRPS5, MSH2, MSH5, MTA3, MTHFD1L, MTO1, MTR, MYT1L, NCOA7, NDUFAF5, NFKBIE, NID1, NMBR, NR2E1, NRXN1, NSL1, NT5E, NTPCR, OPRM1, PACC1, PAK5, PAPOLG, PCMT1, PCSK2, PDIA6, PDSS2, PEX13, PGBD5, PGM3, PHACTR2, PIGM, PLAGL1, PLCB1, PLCB4, PLD5, PLN, PM20D2, PNISR, POLR1B, PPIL4, PPM1B, PPP1CB, PPP3R1, PPP4R3B, PRKCE, PROKR1, PRSS35, PSME4, PTK7, PTPN14, QPCT, RAB1A, RAB4A, RBM34, RCOR3, RD3, REL, RFX6, RGS17, RMDN2, RNASEH1, RNF144A, RNF146, RNF8, RPF2, RPS12, RPS27A, RPS6KA2, RPS6KC1, RRBP1, RRP36, RSPH9, RTN4, RWDD2A, SCCPDH, SDE2, SEC63, SERINC1, SERTAD4, SF3B5, SGK1, SH3BGRL2, SH3YL1, SLC1A4, SLC22A3, SLC24A3, SLC29A1, SLC35B2, SLC35D3, SLC35F1, SLC3A1, SLC4A1AP, SLC60A2, SLC66A3, SMC6, SMIM8, SMOC2, SMYD3, SNX14, SNX5, SPATA17, SPRTN, SPTBN1, SPTLC3, SRBD1, SRD5A2, STUM, STXBP5, SUPT7L, SYNDIG1, SYNE1, TAF5L, TASP1, TBXT, TIAM2, TMEM151B, TMEM18, TMEM181, TMEM63A, TMX4, TNFRSF21, TP53I3, TPBG, TRAPPC3L, TRIM67, TTC13, TTC27, USH2A, UST, UTP25, UTRN, VEGFA, WDR27, WDR35, WTAP, XDH, XRN2, ZFAND3, ZUP1
Column: elife-79387-supp7.xlsx-AllCandidateGeneList-AllelicBias_CandidateGenes
Caption: evidence of positive selection on either ZAL2 (n=109 genes) or ZAL2m (n=68 genes) (See **Supplementary file 7**)  Candidate gene lists

Genes (14): ADGRF5, ARMC2, ATP6V1C2, BEND3, DISP1, FBXL4, GRHL1, NOL10, PAX1, PDSS2, SDCCAG8, SESN1, SUSD4, TLR5
Column: elife-79387-supp7.xlsx-AllCandidateGeneList-Hscan_BothZ2m_Z2_genes
Caption: evidence of positive selection on either ZAL2 (n=109 genes) or ZAL2m (n=68 genes) (See **Supplementary file 7**)  Candidate gene lists

Genes (396): AARS2, ABCB10, ACAT2, ACP1, ACSS1, ACTR2, ADAM17, ADAT2, ADGB, ADGRB3, ADGRF5, ADGRG6, ADI1, AGPAT5, AGT, AIDA, AKAP12, AKT3, ALK, ALKAL2, ANGEL2, ANKEF1, ANKRD6, APLF, ARFGEF3, ARID1B, ARID4B, ARMC2, ASAP2, ASB3, ASCC3, ATL2, ATP6V1C2, B3GALNT2, B3GAT2, BABAM2, BAG2, BCKDHB, BEND3, BEND6, BICRAL, BMP5, BROX, BTBD9, C1D, CALM2, CAPN11, CAPN2, CCDC167, CCDC28A, CCDC88A, CCN2, CCNC, CCR6, CCSAP, CD109, CD164, CD2AP, CDC42BPA, CDC50A, CDK19, CEBPZ, CENPF, CEP162, CEP170, CEP43, CEP57L1, CEP68, CFAP36, CFAP61, CILK1, CMPK2, CMTR1, CNIH3, CNKSR3, CNRIP1, CNST, COG2, COL12A1, COL19A1, COL21A1, COLEC11, COQ3, COQ8A, CPSF3, CRLS1, CSMD1, CYRIA, DCPH1, DDX1, DISC1, DISP1, DNAAF10, DOP1A, DRC5, DRC8, DTD1, DUSP10, DYNC2LI1, DYNLT1, E2F6, EDARADD, EEF1A1, EFEMP1, EGLN1, EHBP1, EHD3, EIPR1, EML4, EML6, ENTPD6, EPAS1, EPHA7, EPM2A, ERLEC1, ERO1B, ESR1, ESRRG, EXO1, EYS, EZR, FAM120B, FAM135A, FAM228B, FAXC, FBXL4, FBXO30, FBXO9, FERMT1, FIG4, FILIP1, FLRT3, FLVCR1, FMN2, FUCA2, FYN, GALNT2, GEMIN6, GEN1, GFRAL, GGPS1, GJA1, GLO1, GLP1R, GNPAT, GOPC, GPATCH2, GPCPD1, GREB1, GRHL1, GRIK2, GRM1, GZF1, HBS1L, HCRTR2, HDAC2, HDDC2, HEY2, HINT3, HLX, HMGCLL1, HNRNPU, HS1BP3, HSF2, HSP90AB1, HTR1B, IAH1, IARS2, IPCEF1, ITGB1BP1, KCNG3, KCNH1, KCNK12, KCNK5, KCNQ5, KHDRBS2, KIDINS220, KIF25, KIF26B, KIZ, KLC4, KLF11, KLHDC3, KLHL32, KPNA5, LAMP5, LAPTM4A, LATS1, LBH, LCA5, LCLAT1, LMBRD1, LPIN1, LRATD1, LRP11, LRPPRC, LRRN4, LTBP1, LTV1, LYPLAL1, LYST, MANEA, MAP3K7, MBOAT2, MCFD2, MCM8, ME1, MEA1, MED23, MEI4, MEIS1, MEP1A, MERTK, METTL24, MGME1, MLIP, MMS22L, MOXD1, MRAP2, MRPS18A, MRPS5, MSGN1, MSH2, MSH5, MTA3, MTHFD1L, MTIF2, MTO1, MTR, MYT1L, NBAS, NCOA7, NDUFAF5, NENF, NFKBIE, NID1, NMBR, NOL10, NR2E1, NRXN1, NSL1, NT5E, NTPCR, OPN3, OPRM1, PAK5, PAPOLG, PAX1, PCMT1, PCNX2, PCSK2, PDIA6, PDSS2, PEX13, PGBD5, PGM3, PHACTR2, PIGM, PKDCC, PLAGL1, PLCB1, PLCB4, PLD5, PLN, PM20D2, PNISR, POLR1B, PPIL4, PPM1B, PPP1CB, PPP2R5D, PPP3R1, PPP4R3B, PRDM13, PRKCE, PRKN, PROKR1, PROX1, PRSS35, PSME4, PTK7, PTPN14, QPCT, RAB1A, RAB3GAP2, RAB4A, RALGAPA2, RBM34, RCOR3, RD3, REL, RFX6, RGS17, RMDN2, RNASEH1, RNF144A, RNF146, RNF8, ROCK2, RPF2, RPS12, RPS27A, RPS6KA2, RPS6KC1, RRAGD, RRBP1, RRP36, RSPH9, RTN4, RWDD2A, SACK1B, SCCPDH, SCML4, SDCCAG8, SDE2, SDHAF4, SEC63, SERINC1, SERTAD4, SESN1, SF3B5, SGK1, SH3BGRL2, SH3YL1, SIM1, SLC1A4, SLC22A3, SLC24A3, SLC29A1, SLC35B2, SLC35D3, SLC35F1, SLC3A1, SLC4A1AP, SLC60A2, SMAP1, SMC6, SMIM8, SMOC2, SMYD2, SMYD3, SNX14, SNX5, SOBP, SPATA17, SPRTN, SPTBN1, SPTLC3, SRBD1, SRD5A2, STUM, STXBP5, SUPT7L, SUSD4, SYNDIG1, SYNE1, SYT14, TAF5L, TASP1, TBX18, TBXT, TFB2M, TIAM2, TLR5, TMEM151B, TMEM18, TMEM181, TMEM63A, TMEM63B, TMX4, TNFRSF21, TOMM20, TP53I3, TPBG, TRAPPC3L, TRIM67, TSTD3P, TTC13, TTC27, UBE2J1, USH2A, USP45, UST, UTP25, UTRN, VASH2, VEGFA, VSNL1, WDR27, WDR35, WDR64, WTAP, XDH, XRN2, ZFAND3, ZUP1
Column: elife-79387-supp7.xlsx-CandidateGeneFeatures-gene_name
Caption: evidence of positive selection on either ZAL2 (n=109 genes) or ZAL2m (n=68 genes) (See **Supplementary file 7**)  Candidate gene lists

Genes (15): ATP6V1C2, DDX1, E2F6, GEN1, GREB1, KCNF1, KCNS3, LPIN1, MSGN1, MYCN, NBAS, PDIA6, ROCK2, SMC6, TRIB2
Column: elife-79387.nxml--Gene
Caption: protein-coding genes that are well conserved as single copy genes across 13 avian species (**Table 2**)  List of protein-coding genes inside the ZAL2m outlier regionKCNS3MSGN1GEN1SMC6MYCNDDX1NBASTRIB2LPIN1GREB1E2F6ROCK2KCNF1PDIA6ATP6V1C2

Genes (119): AARS2, ABCB10, ABCC10, ACAT2, ACSS1, ACTN2, ADI1, AGPAT3, AGT, AKT3, ALKAL2, AMD1, APMAP, ASCC3, BEND6, BPNT1, BROX, C1D, CAV2, CCDC167, CD109, CDC42BPA, CEBPZ, CENPF, CEP192, CEP57L1, CFAP161, CFAP61, CMPK2, CNR1, COQ8A, DISC1, DNAAF10, DNAJC10, DRC5, EDARADD, EFEMP1, EHD3, EPHA7, EPM2A, FERMT1, FIG4, FMN2, FUCA2, GAA, GLO1, GNPAT, GPATCH11, GPR63, GSTCD, HEY2, HINT3, HP1BP3, HPS5, HTR1E, IARS2, IGF2R, IYD, KCNK5, KIF25, LRRTM3, LTBP1, LTV1, MAP3K5, MAP3K7, MBOAT2, MCFD2, MEA1, MGME1, MKKS, MOV10L1, MRPS18A, MSH2, MTO1, NBAS, NENF, NTPCR, NTRK2, NUS1, OLIG3, PEX13, PM20D2, PNRC1, POLR1B, PPIL4, PREPL, PRRG4, PTRH1, RBM38, RIPPLY2, RMDN2, RNASEH1, RNF144A, RRP36, SCG2, SEC11C, SH3YL1, SHLD1, SLC35B2, SLC4A1AP, SMIM8, SMYD3, SNTG2, SOBP, SORBS1, SRBD1, TAF5L, TBXT, TGFB2, TMEM18, TMEM181, TPBG, TRAPPC3L, UFL1, URB2, UST, VTA1, WDR27, YPEL5
Column: elife-79387-supp6.xlsx-Males_Hyp_WvsT-gene_name
Caption: morphs (lists of genes showing differential expression or allelic bias can be found in **Supplementary file 6**)  Significant differential expression and allelic bias gene lists

Genes (96): AARS2, ABCB10, ADI1, AGT, ALKAL2, APLF, APMAP, ARID1B, ARPC1A, ASCC3, B3GALNT2, BCL2L1, BEND6, BICRAL, BPNT1, BTBD3, C1D, CCDC167, CCR6, CD109, CDC42BPA, CEBPZ, CENPF, CEP162, CEP43, CEP57L1, CMPK2, CNST, COQ8A, CPSF3, DISC1, DLG5, DRC5, EHD3, EPM2A, FIG4, FNDC1, FOXO3, GALNT18, GDPD4, GJD2, GLP1R, GPATCH11, GRM1, GTF2H5, HAO1, HDHD5, HINT3, IARS2, ISM1, IYD, KCNK5, KLHL32, LHPP, LOXL4, LRRC75A, LTV1, LYPLAL1, MAP3K21, MED23, MGME1, MOV10L1, MRPL33, MRPS18A, MSH2, MSH5, NDUFAF5, NTPCR, NUS1, OLIG3, POLR1B, PPIL4, PRELID3B, PREPL, RGS9, RPS27A, RRM2, SEC63, SLC29A1, SLC35B2, SLC4A1AP, SLX4IP, SMIM8, SMOC2, SMYD3, SOBP, SOS1, TAF5L, TBCC, TBXT, TENT5A, TMEM18, TMX4, TNFRSF11A, TTC13, USH2A
Column: elife-79387-supp6.xlsx-Males_AMV_WvsT-gene_name
Caption: morphs (lists of genes showing differential expression or allelic bias can be found in **Supplementary file 6**)  Significant differential expression and allelic bias gene lists

Genes (49): AARS2, ADI1, AGT, ALKAL2, APMAP, BPNT1, CCR6, CD109, CD44, CEBPZ, CENPF, CLIC4, CLMP, CMPK2, COG2, COL21A1, DRC5, DTL, ESR1, GLO1, GPR34, HHIP, HINT3, IYD, LIPG, LMBRD1, LTBP1, MSH2, MUL1, NADK2, NID1, NTPCR, PBX1, PLB1, POLR1B, PPIL4, RASGRP3, RGS7, RNASEH1, S1PR3, SCEL, SLC10A1, SLC30A6, SMIM8, SNCG, TAF5L, TAGLN, TMEM18, TPBG
Column: elife-79387-supp6.xlsx-Females_Hyp_WvsT-gene_name
Caption: morphs (lists of genes showing differential expression or allelic bias can be found in **Supplementary file 6**)  Significant differential expression and allelic bias gene lists

Genes (89): AARS2, ABCB10, ADAMTS3, ADI1, ALKAL2, APMAP, ATP6V1C2, BDH1, BLOC1S4, BTBD19, CAPN2, CARMIL2, CCDC167, CCR6, CD109, CDH2, CEBPZ, CENPF, CEP57L1, CNKSR3, CNST, CNTN5, COL12A1, CYRIA, DMP1, DRC5, EFNB1, EIPR1, FILIP1L, FNDC1, FXYD2, GABRR1, GLO1, GTF3C1, HSF2, IPO8, KYAT3, MAEL, METTL24, MGME1, MICAL2, MLPH, MND1, MPC1, MSH2, MSH5, MTERF3, NAPRT, NAV1, NDP, NENF, NTPCR, OLIG3, PGM3, PHLDA3, PIGM, PLB1, PLN, PSEN2, QPCT, REL, RIPPLY2, RNASEH1, RNF144A, RPS6KA2, RRAD, RRM2B, RRP36, SERAC1, SERTAD4, SGK1, SH3BGRL2, SLC35D3, SLC3A1, SMIM8, SMOC2, SNTG2, SPATA17, TAF5L, TBXAS1, TMA16, TRAF3IP2, TRAPPC12, UBALD1, UXS1, VDAC1, VSTM2B, VTA1, XPO5
Column: elife-79387-supp6.xlsx-Females_AMV_WvsT-gene_name
Caption: morphs (lists of genes showing differential expression or allelic bias can be found in **Supplementary file 6**)  Significant differential expression and allelic bias gene lists

Genes (50): ADI1, AGBL2, ALKAL2, APLF, ATP6V1C2, BEND6, CEBPZ, CENPW, CEP57L1, CFAP61, COL21A1, CRYBA2, DDX43, DRC5, ECHDC1, EFCAB5, EPHX1, EYA4, F8, FIG4, FRMPD2, HEBP2, LPAR1, LTV1, MAP3K5, MAPKAPK5, MRAP2, MRPS18A, MTBP, MYB, NEUROD1, NTPCR, PLB1, PREPL, REL, RRBP1, SAMD3, SLC22A4, SLC4A1AP, SPATA17, STX7, TAF5L, TDRD9, TMEM100, TMX4, TPRN, USH2A, VTA1, WDR27, ZUP1
Column: elife-79387-supp6.xlsx-Nestling_Males_Hyp_WvsT-gene_name
Caption: morphs (lists of genes showing differential expression or allelic bias can be found in **Supplementary file 6**)  Significant differential expression and allelic bias gene lists

Genes (19): ATP6V1C2, CAPN11, CCK, CEBPZ, CEP19, CEP57L1, DRC5, FIG4, IARS2, IYD, KLHL10, NTPCR, RMND1, SACK1B, SCCPDH, SLC8A1, SPTLC3, TAF5L, TMEM40
Column: elife-79387-supp6.xlsx-Nestling_Males_AMV_WvsT-gene_name
Caption: morphs (lists of genes showing differential expression or allelic bias can be found in **Supplementary file 6**)  Significant differential expression and allelic bias gene lists

Genes (35): ADI1, ALKAL2, ANGEL2, ARHGAP32, BEND6, C3AR1, CCR6, CEBPZ, CEP57L1, CMPK2, CNKSR3, DISC1, DRC5, ENPP6, FERMT1, FIG4, GALNT14, GLO1, GPR17, GREB1, MAP3K5, MAS1, MSTN, NTPCR, PAX6, PEBP4, PGM3, POLR1B, PPIL4, SERPINE3, SLC44A5, SMPX, TAF5L, TFAP2B, UTP25
Column: elife-79387-supp6.xlsx-Nestling_Females_Hyp_WvsT-gene_name
Caption: morphs (lists of genes showing differential expression or allelic bias can be found in **Supplementary file 6**)  Significant differential expression and allelic bias gene lists

Genes (22): AARS2, CEBPZ, CEP57L1, CMPK2, DRC5, EIPR1, EPCAM, FERMT1, FIG4, GALM, HBS1L, INSR, IYD, KCNK5, LPP, LYZ, MSH5, NTPCR, POLR1B, PUS10, SLC24A5, YPEL5
Column: elife-79387-supp6.xlsx-Nestling_Females_AMV_WvsT-gene_name
Caption: morphs (lists of genes showing differential expression or allelic bias can be found in **Supplementary file 6**)  Significant differential expression and allelic bias gene lists

Genes (390): AARS2, ABCB10, ABHD12, ACAT2, ACBD3, ACP1, ACSS1, ACTN2, ACTR2, ADAT2, ADI1, AGPAT4, AGPAT5, AGT, AIDA, AKAP12, AKT3, ALK, ALKAL2, ANGEL2, ANKRD6, APLF, ARHGAP18, ARID1B, ARV1, ATP6V1C2, B3GALNT2, B3GAT2, BABAM2, BAG2, BCKDHB, BICRAL, BPNT1, BROX, BTBD3, C1D, CALHM4, CALM2, CAPN11, CCDC167, CCDC28A, CCN2, CCR6, CCT4, CD109, CD164, CDC42BPA, CDC50A, CEBPZ, CENPF, CENPW, CEP162, CEP43, CEP57L1, CEP68, CFAP61, CHRM3, CMPK2, CNIH3, CNKSR3, CNRIP1, COG2, COL12A1, COLEC11, COQ3, COQ8A, CPSF3, CRLS1, CRNKL1, CSMD1, CUL9, CYRIA, DCBLD1, DCPH1, DEGS1, DISC1, DLGAP2, DNAAF10, DPY30, DRC5, DTD1, DUSP10, DZANK1, E2F6, ECHDC1, EDARADD, EEF1A1, EFEMP1, EGLN1, EHBP1, EHD3, EIF2AK2, EIPR1, ELOVL4, EML6, ENTPD6, EPAS1, EPB41L2, EPHA7, EPM2A, EPRS1, ERMARD, ERO1B, ESF1, ESRRG, EYS, FAM110C, FAM135A, FAM228B, FAXC, FBLN7, FBXO25, FBXO30, FBXO9, FIG4, FLRT3, FLVCR1, FMN2, FOSL2, FOXO3, FUCA2, GALNT14, GEMIN6, GFRAL, GGPS1, GINM1, GLO1, GLP1R, GNG4, GNPAT, GPATCH11, GPATCH2, GPCPD1, GPR6, GPR63, GREB1, GRIK2, GTF2H5, GTPBP2, HBS1L, HDAC2, HEATR1, HECA, HEY2, HINT3, HMGCLL1, HNRNPLL, HNRNPU, HSP90AB1, HTR1B, HTR1E, IAH1, IARS2, IFNGR1, IGF2R, INTS7, IPCEF1, ITSN2, JAG1, KBTBD11, KCNK12, KCNK2, KCNK5, KCNQ5, KIDINS220, KIF25, KIF6, KIZ, KLC4, KPNA5, LAMP5, LBR, LCA5, LCLAT1, LDAH, LGALSL, LMBRD1, LRP11, LRPPRC, LRRC1, LTBP1, LTV1, LYPLAL1, LYST, MANEA, MAP3K21, MAP3K5, MAP3K7, MAP7, MBOAT2, MCFD2, MDGA1, MDN1, MEA1, MED23, MEIS1, MGME1, MKKS, MMS22L, MOCS1, MOXD1, MRAP2, MRPL33, MRPS18A, MRPS5, MSH2, MTA3, MTFR2, MTO1, MTR, MYB, MYT1L, NANP, NCOA7, NDUFAF5, NDUFAF7, NENF, NFKBIE, NID1, NOL10, NR2E1, NRXN1, NSL1, NT5E, NTPCR, NUP133, NUS1, OGFRL1, OPN5, OPRM1, PACC1, PACRG, PAK5, PCMT1, PCSK2, PDCD2, PDE10A, PDE7B, PDSS2, PELI1, PEX13, PGBD5, PGM3, PHACTR2, PHF10, PIGM, PKIB, PLAGL1, PLCB1, PLCB4, PLD5, PLEKHG1, PLN, PM20D2, PNISR, PNLDC1, POLR1B, PPIL4, PPM1B, PPP1CB, PPP1R14C, PPP1R21, PPP2R5D, PPP4R3B, PREPL, PRIM2, PRKCE, PRKN, PROKR1, PRSS35, PTK7, PYGB, QKI, RAB23, RAB3GAP2, REL, RGS17, RHOB, RIMS1, RIN2, RMDN2, RNASEH1, RNASET2, RNF144A, RPS12, RPS27A, RRP36, RSAD2, RWDD1, RYR2, SACK1B, SCCPDH, SDCCAG8, SERAC1, SERINC1, SESN1, SF3B5, SGK1, SH3YL1, SHLD1, SLC18B1, SLC1A4, SLC22A16, SLC22A3, SLC24A3, SLC29A1, SLC2A12, SLC35A1, SLC35B2, SLC35D3, SLC35F1, SLC3A1, SLC4A1AP, SLC60A2, SLC66A3, SLC8A1, SMC6, SMIM26, SMIM8, SMOC2, SMYD3, SNAP25, SNAP91, SNRPB2, SNTG2, SNX14, SNX5, SOBP, SOCS5, SPATA17, SPRED2, SPRTN, SPTBN1, SRBD1, SRD5A2, SRP9, STX11, STXBP5, SUPT7L, SYNDIG1, SYNE1, SYNJ2, TAF5L, TARBP1, TBCC, TBPL1, TBXT, TDRD15, TDRP, TENT5A, TGFB2, THADA, TIAM2, TJAP1, TMEM151B, TMEM18, TMEM181, TMEM200A, TMX4, TNFRSF21, TOMM20, TP53I3, TPBG, TRAF3IP2, TRAF5, TRAPPC3L, TRIM67, TSNAX, TTBK1, TTC27, TTK, TTL, TULP4, UBE3D, UGP2, URB2, USH2A, UST, UTP25, UTRN, VTA1, WDR27, WDR35, XDH, XPO1, XRN2, YPEL5, ZBTB24, ZFAND3, ZUP1
Column: elife-79387-supp6.xlsx-Males_Hyp_2vs2m-gene_name
Caption: morphs (lists of genes showing differential expression or allelic bias can be found in **Supplementary file 6**)  Significant differential expression and allelic bias gene lists

Paper: PMC9427109 (part 1 of 3)
